Paper: PMC12820384
Source: Rummagene, which extracts columns of genes from supplementary tables. Genes are given as human symbols even where the study used another organism, and not in the table's order.

Column: 41467_2025_Article_67431.nxml-Table_1-SYMBOL; 41467_2025_67431_MOESM4_ESM.xlsx-ST6_Gene_Significant-Unnamed_3; 41467_2025_67431_MOESM4_ESM.xlsx-ST7_Gene_nonredundant_full-Unnamed_6; 41467_2025_67431_MOESM4_ESM.xlsx-ST23_Rint_Gene-Unnamed_3
Genes (26): AMPD3, ANO1, COL21A1, GEM, GLUL, GOLM1, HTRA1, KCNA5, LPAR3, MYCBP2, OMA1, PCK2, PIGX, PLCE1, PRKRA, PTEN, RBL1, SCUBE2, SH2B3, SLC30A10, TAGLN, TANC1, TNFRSF13B, TTK, TTN, WIPF3

Column: 41467_2025_67431_MOESM4_ESM.xlsx-ST2_Single_Significant-Unnamed_2; 41467_2025_67431_MOESM4_ESM.xlsx-ST2_Single_Significant-Unnamed_18; 41467_2025_67431_MOESM4_ESM.xlsx-ST22_Rint_single-Unnamed_2; 41467_2025_67431_MOESM4_ESM.xlsx-ST22_Rint_single-Unnamed_14
Genes (24): ADRA1A, ANO1, DDIAS, DDX51, FHOD3, FLNC, MACF1, MIPEP, MMRN2, NOTCH3, PCDH15, PKD1, PPFIA1, PRKRA, RAD54L, RBM20, SARDH, SIPA1L2, SLC30A10, TNFRSF13B, TTK, VCAN, ZNF534, ZNF727

Column: 41467_2025_67431_MOESM4_ESM.xlsx-ST3_Single_Suggestive-Unnamed_2; 41467_2025_67431_MOESM4_ESM.xlsx-ST3_Single_Suggestive-Unnamed_13
Genes (92): ACKR1, ADRA1D, AMPD3, ANKRD27, ANO1, ASB10, BCL11A, BRAT1, C10orf71, C8orf48, CCDC149, CHADL, CHRNA9, CLPX, CRB1, DDX51, DFFB, DISP1, DNAH17, ECE2, ERICH3, EVC2, FHOD3, FMN2, GLRX5, GOLGA6L10, HMCN2, IGF2R, KCP, KHNYN, LNX1, LRBA, LRCOL1, LRP6, LTBP1, MACF1, MIX23, MOG, MTO1, MUC16, MYO1A, NASP, NEUROD6, NGLY1, NIN, NKAPL, NOTCH3, NPAP1, NPRL2, OMA1, P2RX3, PCK2, PEG3, PIGG, PLA2G4D, PLIN4, PRAMEF11, PRAMEF8, PRKRA, R3HDM1, RASGRP1, RASSF8, RBAK, RBM20, SAFB, SCFD2, SEL1L3, SLC7A4, SPDYE1, SPNS2, SPTBN5, SREBF2, SULT1A3, SYT16, TGM6, TIMM21, TKTL2, TMPRSS7, TNXB, TOP3A, TRIM3, TTK, TTN, VCAN, WDR87, ZFHX3, ZMYM5, ZNF667, ZNF727, ZNF761, ZNF782, ZNF99

Column: 41467_2025_67431_MOESM4_ESM.xlsx-ST4_disc_single-Unnamed_13
Genes (17): ADRA1A, BCL3, DDIAS, EHMT1, FFAR3, FMN2, IGF2R, MMRN2, NOTCH3, PCDH15, PPFIA1, RBM20, SLC30A10, SYT13, TNFRSF13B, TTK, VCAN

Column: 41467_2025_67431_MOESM4_ESM.xlsx-ST8_Gene_Suggestive-Unnamed_3
Genes (25): AMPD3, C8orf48, COL21A1, CSRP3, DISP1, EDARADD, HILPDA, HTRA1, IGFL3, KANK2, LPAR2, LPAR3, MAPKBP1, MYCBP2, OMA1, PLCE1, PLEKHG3, PLK1, PRKRA, PTEN, SCUBE2, SH2B3, TAGLN, TTK, TTN

Column: 41467_2025_67431_MOESM4_ESM.xlsx-ST9_Gene_Disc-Unnamed_3
Genes (17): ADCK5, AMPD3, COL21A1, KCNA5, MAB21L1, MYCBP2, OMA1, PCK2, PLCE1, PTEN, SH2B3, SLC30A10, SLC71A1, TIMM50, TNFRSF13B, TTN, USP35

Column: 41467_2025_67431_MOESM4_ESM.xlsx-ST10_Singleton_Alpha-Unnamed_3
Genes (10): AMPD3, GLUL, GOLM1, KCNA5, LPAR3, MYCBP2, PIGX, TAGLN, TTN, WIPF3

Column: 41467_2025_67431_MOESM4_ESM.xlsx-ST13_Imaging_GWAS_gene-Unnamed_6
Genes (8): AMPD3, ANO1, COL21A1, PCK2, PLCE1, SH2B3, SLC30A10, TTN
